Paper: PMC11021367
Gene lists read by software from the paper's tables and supplementary files (Rummagene). Names were converted to human gene symbols, whatever the organism studied; row order is not kept.

Column: main.nxml-Table_1-Gene
Genes (8): ST3GAL3 KDM4A MST1R MED8 C1QTNF7 FEZ2 TMEM125 CDC20

Column: mmc3.xlsx-Table_S12-Table_S12_Significant_TWAS_Hits_of_a_General_ADHD_Diagnosis_Sorted_from_Smallest_to_Largest_p-value
Genes (29): GMPPB ELOVL1 UBA7 TMT1B LSM6 ZFTRAF1 MED8 HYAL3 PIDD1 RPLP2 SLC33A2 COL19A1 CCDC24 TMEM125 MAU2 TIE1 PPP1R16A RECQL4 REELD1 KDM4A NAA80 NBEAL1 PNPLA2 SZT2 RIT2 ST3GAL3 XRN2 ARTN KIFC2

Column: mmc3.xlsx-Table_S13-Table_S13_Top_Ten_Qgene_TSEM_Hits
Genes (7): LRRCC1 DNM1 MCOLN2 FEZ2 CRIM1 RSF1 PARD3
